Source: Rummagene, which extracts columns of genes from supplementary tables. Genes are given as human symbols even where the study used another organism, and not in the table's order.

Genes (7): ITGA2 ITGA9 ITGA6 ITGA5 ITGB1 ITGA3 ITGA4
Column: ijn-18-209.nxml--Protein
Caption: ITGBI but also that of several α subunits containing integrins were reduced as well (**Table 1**)  The Relative Abundance of Integrins in ITGB1− EVs Concerning WT EVsITGB1ITGA3ITGA2ITGA6ITGA5ITGA4ITGA9

Paper: PMC9844138
